Paper: PMC8261504 (part 76 of 183)
Source: Rummagene, which extracts columns of genes from supplementary tables. Genes are given as human symbols even where the study used another organism, and not in the table's order.

Column: ADVS-8-2101458-s013.xlsx-S_Table_8_3_GSE21032-Unnamed_300
Caption: Supporting Table 8.3  Click here for additional data file
Genes (223): ADGRL4, AK9, ALMS1, ALS2, ANAPC2, APOH, ARHGAP1, ARPC4, ATP2B2, ATP5PO, ATP6V0E2, BCL11A, C1D, C1QC, C3orf52, CALCA, CASZ1, CAT, CCDC28A, CCL24, CCL4, CCNA2, CCNE1, CD37, CD9, CDC42, CDKN3, CEBPG, CELF4, CENPK, CEP57, CEP83, CFAP52, CFAP74, CIB1, COL11A2, COL18A1, COX8A, CPNE3, CPSF6, CR1, CREBL2, CTDSP2, CTXN1, CXCL16, CYB561, CYP11A1, DBR1, DENND5B, DNAJC1, DNAJC15, DST, EDEM2, EFCC1, EIF4A3, EIF6, ELAPOR1, EPAS1, EPHB6, EXO1, FAM13A, FAM8A1, FBXO15, FERMT1, FIP1L1, FKBP11, FLNB, FST, FZD1, FZD4, GABRA4, GALNT6, GBGT1, GCHFR, GDPD5, GNB1, GNGT2, GOLT1B, GPX1, GRK5, GRN, GSTO1, GTF2A1, GTPBP4, H2AZ1, H4C7, HES6, HMCN2, HSPE1, IFITM1, IFNAR2, INHBA, IRAK3, IRX5, IWS1, JADE2, JAM3, JMJD6, KCNK5, KIAA1586, KIF3B, KL, KLF6, KNG1, KRT7, LACTB2, LAMA3, LAMC1, LGALS3BP, LRP1, MAD2L1, MAGED1, MAP2, MAPKAPK3, MARCKS, ME3, MED9, METTL18, METTL5, MLLT3, MMP9, MOB1B, MRPL39, MRPS17, MRPS30, MRPS33, MSH2, MSI1, MSRB2, MT1B, MT1H, MYB, MYT1L, NBN, NCOR1, NIBAN1, NME2, NPM1, NPY1R, NR1H2, NREP, OPLAH, OR4K5, OTOF, PCDH8, PHACTR3, PIK3CD, PLAU, PLCD1, PMAIP1, PNPLA4, POLR2C, POU4F3, PPP2R5A, PRICKLE2, PRKDC, PRTN3, PSMA1, PSMB3, PTGER2, PTGS1, PTPRA, PYY, RASSF8, RHOBTB1, RIPK4, RNASEH2B, RPLP0, RPS5, RRAGD, S1PR4, SDC2, SECISBP2L, SELPLG, SFRP5, SH3TC2, SH3YL1, SIM1, SIT1, SLC25A44, SLC2A5, SLC35D4, SLC41A1, SLC6A8, SNAPC1, SPHK1, SPTBN2, SRSF3, SRSF5, ST6GALNAC3, STX3, SYNGR2, SYTL5, TAS2R16, TASP1, TBX2, TBXT, TERF1, TFDP1, TGFA, TGFBI, TIMP3, TMEM140, TMEM97, TNFAIP3, TNFSF4, TOP2A, TRPS1, TSC22D1, TSC22D3, TSHB, TSLIG3A, TULP4, TXNIP, UBXN1, UGT2B10, USP5, USP9X, VDR, XIRP1, ZBTB14, ZNF703, ZNF721

Column: ADVS-8-2101458-s013.xlsx-S_Table_8_3_GSE21032-Unnamed_301
Caption: Supporting Table 8.3  Click here for additional data file
Genes (221): ABCC5, ABCD1, ACER3, ACR, ACTC1, AFDN, AFG1L, AHCYL2, AKT3, ANKRD36B, ANO6, APC2, APH1B, APOBEC3G, AQP4, ARF6, ARHGAP11A, ARMCX5, ASB15, ATP5F1A, ATP6V1E1, BET1, BIK, BMP8B, BNIP3L, BORCS5, BRWD1, BUB1, C19orf33, C4BPB, CBX2, CCL23, CCL5, CCNA1, CCNF, CCT6A, CDC20, CDK2AP1, CEBPG, CENPF, CENPM, CEP72, CETN3, CIAPIN1, CKS2, CLEC2B, CLEC7A, CLINT1, COL3A1, CTNND2, CUL1, CXCL14, DAP3, DBF4, DCC, DDIT4, DGKG, DISP2, DLGAP5, DPY30, DSG3, DSP, EGR2, EMC1, EML6, EOGT, EPS15L1, ERCC2, ERO1A, ETNK2, EXOC6, EXT2, FASN, FAT1, FBXW11, FETUB, FEZ1, FGR, FOSL2, GALR2, GCH1, GCLM, GNAQ, GNG11, GNPAT, GPHN, GREM1, GRINA, HCFC1R1, HDC, HEMGN, HERC4, HGFAC, HLA-DRB4, HMGN1, HTATSF1, IBTK, IL17RB, IL6, KIF18B, KLF2, KLF7, KLHL28, KPNA1, KRAS, KRT18, KRT7, KYNU, LAD1, LAMA2, LASP1, LDLRAD3, LPGAT1, LPP, LRCH2, LRRC75B, LZTS2, M6PR, MALL, MANF, MAP2K4, MAP3K4, MAPK9, MBD3, MCM2, MED8, MGAM, MICALL1, MLF1, MOXD1, NDN, NEDD4, NEK9, NFE2L1, NME3, NR6A1, NT5DC2, NUDT15, NUP107, OR4A5, OR51G1, ORC1, OSBPL2, OSR2, OXR1, P4HA2, PC, PCOLCE, PGM2, PICALM, PILRB, PLIN5, PLSCR2, PPAN, PPP2R5B, PPP3R1, PPP4R4, PRIM1, PRKAR2B, PRR5L, PSMA2, PSMB9, PTGR1, PTMA, PXMP2, RHOB, RHOQ, RIN1, RNASE4, RNASEH2A, RPLP1, RSPH9, S1PR3, SAR1A, SCP2, SEPHS1, SERPINB9, SERPINI1, SEZ6, SHH, SLC12A9, SLC1A1, SLC22A11, SLC25A5, SLC35B1, SLC3A1, SMARCA4, SMC2, SNTB2, SQSTM1, SRC, STK39, STRA6, STX1A, SULF2, SUMO2, TAF2, TBL1XR1, TCIRG1, TERF2, TFAM, TM7SF3, TMEM91, TNS3, TOR1B, TP53INP1, TRIM31, TSC22D3, TSPAN9, TTC28, USP9X, UXS1, VDAC3, WDR64, WIPI1, WRNIP1, XK, ZNF24, ZNF484, ZNF785, ZNHIT1

Column: ADVS-8-2101458-s013.xlsx-S_Table_8_3_GSE21032-Unnamed_302
Caption: Supporting Table 8.3  Click here for additional data file
Genes (211): ABHD14A, ABI2, ACACA, ADGRV1, AGR3, ALYREF, AOX1, ARG2, ASS1, ATG3, ATL2, AZIN1, BAMBI, BBS12, BCL11A, BHLHE41, BLVRB, C16orf54, C3AR1, CASP8, CBLN2, CCL7, CCN1, CCNB1, CCND2, CCR1, CDC25C, CDC27, CDC5L, CDKN2B, CHPF, CIPC, CMTR1, COL24A1, CPD, CRCP, CREB1, CSTF3, CXCL11, CXCL12, DAZAP1, DBP, DCLK1, DDX41, DDX60, DENND2B, DYRK3, ELOF1, ELOVL6, ENAH, EOMES, EPRS1, ETV5, FAM43A, FASTKD5, FCHO1, FDFT1, FKBP7, FN1, FUBP1, GALNT1, GCC2, GDE1, GGT5, GLUL, GMNN, GNG12, GRHPR, GTF2A2, GTF2H4, GTF2I, HCAR3, HES1, HLF, HMGN5, HNRNPDL, HSD17B4, HSP90AB1, HSPE1, HYI, IFITM1, IGF1R, IGFBP5, IL10, IL1RAP, INCENP, INHBA, INTS8, IRF2BP2, ISG20, ITPRID2, KDM2B, KEAP1, KIF18B, KIF23, L1CAM, L3HYPDH, LAMP2, LBP, LCP1, LITAF, LMNA, LRRC59, LY96, M6PR, MAP2K4, MAP6D1, MCM8, MDH1, MILR1, MMP24, MOB3B, MORN2, MSMO1, MYBL2, NAF1, NCAPG, NCF2, NCOR1, NDFIP1, NDUFS6, NFKBIA, NLGN2, NSD1, OR51B4, OR5H2, PCNT, PCYT2, PDE1C, PELO, PI4K2B, PIK3R3, PLGRKT, POLR1A, POLR2J, PPARGC1A, PPIF, PPL, PPP1R18, PPP2R5C, PRKD1, PSMA3, PTPN7, RAB5A, RAPGEF5, RASGRP1, RBP4, RFTN1, RORA, RPLP2, RPRD2, RRAS, SCN11A, SCUBE3, SDCBP2, SF3B1, SH3GLB2, SIRT5, SLC16A9, SLC1A5, SLC35A1, SLC3A2, SLC66A3, SLF2, SMC5, SMCO4, SND1, SNX16, SNX20, SOBP, SOD1, SPATA2, SPPL2B, SPTBN1, SREBF1, SRSF4, SUPT3H, TAAR2, TCEAL2, TCHH, TCL1A, TERT, TFF3, TGM2, THAP10, TMEM135, TMEM165, TNFAIP1, TOB2, TONSL, TRAIP, TRIM44, TSC22D3, TSKU, TUBB2A, UBA52, UBAC2, UBR5, USP21, USP4, VAX1, VBP1, WEE1, XKR4, ZFP37, ZMYND11, ZNF394, ZNF638, ZNF770, ZNF837, ZSCAN5A

Column: ADVS-8-2101458-s013.xlsx-S_Table_8_3_GSE21032-Unnamed_303
Caption: Supporting Table 8.3  Click here for additional data file
Genes (210): ACSL1, ACTA1, ADAM19, AGPAT5, AHCY, AIDA, AKR1B1, ALDH7A1, ANKRA2, ANXA6, APP, ARAF, ARG1, ARMC3, ARRB1, ATG3, ATP1A3, ATP6V1C1, ATP6V1C2, ATP7A, BAD, BBIP1, BCL9L, BEX2, BICD2, BIK, BLTP3B, BMAL2, BPNT2, C11orf96, C4orf46, CABYR, CCK, CCL11, CCNB2, CCND2, CDCA8, CDH2, CEP85, CHI3L1, CHST2, CHUK, CISD3, CLIC5, COL14A1, COLEC12, COMMD4, CREB3L1, CSNK2A2, CYP2U1, DAAM1, DEF6, DLGAP5, DNAAF10, DNAAF9, DOK7, DUSP2, DYNLT3, EBF1, ECHS1, EEF2K, EFNB1, EGLN1, EPHA3, ERC1, ETFB, EXOSC4, EXOSC7, F2RL1, FAM193A, FAP, GLT8D1, GSK3B, GSTZ1, GYPE, HES1, HLA-B, HOMER1, HSD17B1, ICAM2, IER3, IFITM1, IFITM2, IFITM3, IFT46, IL33, ING5, IREB2, ITGB3BP, ITSN2, JAK1, KCNC3, KLHL41, KLRB1, KPNA4, LGALS12, LMF1, LPAR1, LPP, MAP1B, MAPKBP1, MCM7, MED10, MED22, MEFV, MFSD12, MMP11, MNDA, MPHOSPH9, MPP7, MRPL20, MT1A, MXD3, NAV1, NCOR1, NDUFS1, NECAB3, NFE2L1, NFYC, NKX3-1, NMI, NPIPB3, NR1D2, NUP153, OR2T27, OR51B2, OSBPL2, P4HB, PAFAH1B2, PDCD5, PDLIM5, PDLIM7, PHPT1, PINK1, PLBD1, PLOD1, PLOD3, PLPP1, PMEL, PNMA1, POGZ, POLR3H, PPARD, PPP1R16B, PPP1R18, PPP2R5D, PRRG2, PSMA3, PSMA4, PSMC5, PSTPIP2, PTK2B, RAB31, RAC1, RAI14, RAMP1, RBFOX2, RCN2, RFC3, RFWD3, RNF114, RPN1, RPS27L, RPTOR, SAR1B, SBF1, SDHAF3, SERTAD2, SGMS2, SIK2, SLC11A2, SLC39A10, SLC4A1, SLC5A1, SLC7A1, SLC7A3, SLCO3A1, SMARCA1, SMG6, SPDL1, SPDYE2B, SRP19, SYNCRIP, TCHHL1, TFDP1, TIMM13, TIMM23, TMEM106A, TMEM33, TMEM41A, TNNT2, TP53, TRAK2, TRIB1, TSC22D3, TTC19, TTC9, TXNIP, UBAP2, UPB1, VPREB1, WDR36, WLS, XRCC1, ZC3H4, ZNF14, ZNF275, ZNF473, ZSCAN18, ZSCAN26

Column: ADVS-8-2101458-s013.xlsx-S_Table_8_3_GSE21032-Unnamed_304
Caption: Supporting Table 8.3  Click here for additional data file
Genes (212): ACER3, ADAM10, ADGRG2, AGAP4, AIM2, AR, ARF4, ARL14, ARL3, ARL4C, ARPP19, ATP5F1D, B4GALT1, BAMBI, BANK1, BCAS2, BCL2L1, BCL6, BHLHE40, BNC1, BRI3, BTRC, C11orf24, C1RL, C1orf174, C3, C6orf120, CAMK2D, CAPN15, CASP7, CCDC69, CCKAR, CCL16, CCR5, CD180, CD2, CD300E, CD79A, CDC20, CDCA8, CENPN, CHMP4C, CIAPIN1, CITED2, CLEC10A, COL1A2, COQ2, COX6B1, CRIPTO, CSH1, CXCL1, DCXR, DDHD2, DDX42, DEK, DMBT1, DNAAF2, DRAP1, DTNA, DUSP4, EID1, EP400, EPHA3, EPHB6, EPOP, EPS15L1, ERO1A, ETS1, F13A1, FASTKD2, FOSB, FOXF1, FUCA1, GAD1, GALNT3, GJA1, GPR12, HLA-G, HMMR, HMOX1, HPF1, HSP90AA1, HSPA13, ID2, IL1R1, IL1RAPL1, IL32, INSIG1, IQCH, JARID2, KCND3, KCNE3, KCNQ5, KIF21B, KIF5B, KLF5, LILRA1, LILRB2, LITAF, LRIG1, LYPD3, MAP2K7, MCM5, MCM6, MED15, MPO, MROH6, MRPS10, MXRA8, MYO1E, NDUFA2, NF1, NFE2L2, NHLRC3, NR2F1, NUP93, ODF2L, OR4C45, OR52N1, ORC2, ORC6, OS9, OXCT1, P2RX4, P4HTM, PA2G4, PACS1, PATZ1, PDAP1, PHF3, PIP5K1C, PLSCR4, PMM2, PPAN, PPP2R5E, PRDM1, PSMA5, PSMD1, PTGER2, PTPRE, PXDC1, RAB13, RAB3GAP2, RAPGEF5, RARG, RASAL2, RETREG1, RFX3, RHOJ, RPL27, RPN2, RPSA, RXYLT1, SAPCD2, SCN4B, SCNN1A, SDHAF3, SEC24B, SEC24D, SETD3, SFXN5, SGK2, SGSM3, SHOC2, SLC1A4, SLC2A10, SLC2A3, SLC4A11, SLC4A2, SLC4A3, SMYD3, SPTBN1, SRD5A2, SRPX, ST8SIA3, STAC, STX7, SULF2, TCP11L2, TEF, THSD4, TK2, TMCO4, TMEM135, TMEM259, TNNC1, TNNT1, TNPO1, TRAF3IP3, TRIM66, TRIP4, TSC22D1, TUBGCP3, TXNDC16, UBE2Q1, UBL4A, UGCG, UGT8, UQCRC1, USP10, VCPIP1, VTN, XPO1, XRCC4, ZCCHC3, ZFP36L2, ZFP64, ZMAT1, ZNF277, ZNF282, ZNF618, ZSCAN12

Column: ADVS-8-2101458-s013.xlsx-S_Table_8_3_GSE21032-Unnamed_305
Caption: Supporting Table 8.3  Click here for additional data file
Genes (213): ABCG2, AEBP1, AJUBA, AKAP9, ALCAM, AMN, ANKRD18A, AQP5, ARRDC4, B4GALT1, BABAM2, BCL11A, BCL6, BLMH, BUB1, CACFD1, CAVIN1, CCDC71, CCKBR, CCL17, CCND3, CD44, CDC25B, CDK2, CEACAM4, CKMT2, CLASP1, CLN8, CNTN2, COPRS, CYP3A4, DCUN1D3, DLAT, DNASE1L3, DPF1, DPP10, DUS1L, EBP, EFEMP1, EGR1, ETAA1, EVI5, EZR, F2RL1, FAM216B, FHL1, FOSB, FOXA1, FXR1, GALC, GALT, GAS7, GATM, GLRB, GLS, GMEB1, GPR160, GRHPR, GZMK, H3C2, HAUS6, HBA2, HIBCH, HIVEP2, HMGB3, HTR4, IKZF2, IMPA2, INPPL1, ITGA6, JAZF1, JUP, KIF20A, KIF2A, KPNA2, KRT10, KRT6B, KRTCAP3, KTI12, LBR, LPAR2, LRIG1, LRRC27, MAP3K4, MAPRE1, MBD4, MED14, MEX3C, MPND, MRPL28, MSN, MT1A, MTNAP1, MTREX, MUC15, NASP, NCAPG2, NDUFB3, NEK2, NFATC2IP, NFATC3, NFIC, NFIL3, NPAS2, NPAS4, NR0B2, NR3C2, NUAK1, OR2G2, OR4F5, PAM, PANX1, PAPSS2, PCLAF, PCMT1, PDE3B, PDK2, PFDN4, PGM2L1, PHF20L1, PI4K2A, PICALM, PLAAT1, PLEKHA1, PLEKHA4, POLR3F, PRDX2, PRELID1, PROX1, PSMA6, PTDSS1, PTGR3, PTN, RAB11FIP1, RAB22A, RAPGEFL1, RASA1, RBM12B, RC3H2, REEP6, RER1, RERG, RGP1, RHOB, RIF1, ROBO3, RPL32, RPL7A, RPLP1, RPS2, RSRP1, RTN4R, SACK1D, SDHAF2, SEC23A, SEC61A2, SEMA5B, SEPHS1, SERPINB3, SERPINB6, SERPINF1, SHISA5, SIRPG, SLAMF7, SLC25A1, SLC25A12, SLC27A1, SLC2A1, SLC46A1, SLC5A1, SMIM7, SRRT, SRSF3, SSR1, STIP1, STK11, STK35, SURF1, SYNCRIP, TBL1X, TDP2, TEKT2, TFPI, TGFA, TGM2, TIMP3, TLK2, TM9SF4, TMEM248, TMEM65, TNFSF13, TNFSF14, TOMM34, TP53, TPP1, TRAFD1, TREX2, TRIM23, TRIM44, TRIM47, UBE2C, UBE2K, UGDH, UQCRFS1, VGLL4, WAC, WDR38, WFDC2, WSCD2, XPC, YWHAB, ZNF33B, ZNF35

Column: ADVS-8-2101458-s013.xlsx-S_Table_8_3_GSE21032-Unnamed_306
Caption: Supporting Table 8.3  Click here for additional data file
Genes (210): ABCG2, ACOT2, ACOT7, ACY1, ADA, ADD3, AKT1, ALCAM, ANKRD36B, ANO10, APOLD1, ARHGAP29, ARIH1, ARL14EP, ARL3, ASCC1, ATP8B1, B3GNT8, B4GALT6, BCAS2, BCL6, BSN, BUB3, C1orf54, C3, CAMK1, CAPZA2, CAVIN1, CCL19, CCN1, CCNE1, CCP110, CCSER2, CD40, CDC50A, CDV3, CFAP161, CFD, CHPT1, CHST12, CHST15, CHSY1, CLEC2B, CLU, CNKSR3, CPSF6, CTH, CTNND2, CYP51A1, DBI, DCTPP1, DDX42, DFFB, DNAJC18, DPP7, DSCC1, DTL, DTNA, DZIP3, ECRG4, EGFR, ENO2, ENTPD1, ENTREP2, EPB41, ERCC6L, EREG, ERP44, ESS2, ETFB, ETNK1, ETV1, F2RL3, FAT1, FBLIM1, FBP1, FGF18, FNBP1L, FUT4, GAPDH, GJC1, GLIPR1, GNG4, GPHN, GPS2, GSK3B, GSR, H2AC19, H2AC8, HIP1R, HNRNPA3, HSD11B1, HSF2BP, HSPA9, IFI6, IFIT3, IGF2BP2, IGFBP7, IQCK, ITGA2, ITPR2, KATNB1, KCNB1, KCNJ12, KIF14, KLHL28, KRT18, LAMB1, LHX2, LOXL2, LRP10, LTB4R, LY6E, MAOA, MAP1B, MAP1LC3A, MAP2K7, MCM3, MCM3AP, MED28, MORF4L2, MRPL14, MTCH2, MTUS1, MYC, NAA25, NAV2, NDUFB10, NIT1, NMRK1, NUP188, NXPH3, ODC1, OPA3, OR2A4, OR2C3, OTUD6B, P2RY14, P4HTM, PAK2, PAOX, PARM1, PDE6C, PGCKA1, PGS1, PLXNB2, POGK, POLR2M, PRCP, PRRC2B, PSMA7, PSMD14, PTGS2, PTPRS, PTPRT, PTTG1IP, RAD54L, RAD9A, RALGAPB, RASSF5, RB1CC1, RBM8A, RCN1, RNF216, RNGTT, RPL35, RPS3, S100A10, SAC3D1, SBDS, SCYL3, SEC61B, SEH1L, SHTN1, SKP1, SLC22A1, SLC5A2, SLPI, SMCHD1, SMYD3, SP4, SPIDR, SPNS3, SPTLC3, SSB, SUPT7L, SURF1, SYNC, SYPL1, TBL1X, TENT5C, TFB1M, TGFB1, TGFBR3, THAP4, TPX2, TRAF3IP3, TRIP10, TRIP6, UNC119B, UTRN, VPS35, YBX3, YWHAZ, ZC2HC1A, ZC3H15, ZFP36, ZNF207, ZNF277, ZNF528

Column: ADVS-8-2101458-s013.xlsx-S_Table_8_3_GSE21032-Unnamed_307
Caption: Supporting Table 8.3  Click here for additional data file
Genes (208): ABCA1, ADRA2C, AGRN, AHCYL1, AIFM2, ALCAM, ALDH3B2, ALLC, ANGPTL1, ANXA3, ARL6IP5, ARL8B, ARPC1A, ATG101, ATM, ATP2B2, ATXN3, BBOF1, BCKDHB, BDKRB2, BID, C5AR1, C6orf120, C8G, CACNG3, CAT, CCDC28A, CCDC93, CCL20, CCNH, CCSER1, CD68, CIP2A, CLEC4A, COL5A1, CORO1A, CRB3, CTCF, CXADR, CYB5R1, CYP51A1, CYTIP, CYTL1, DARS1, DESI2, DHRS11, DNAJC12, DPYSL4, DRC2, DSCC1, DSG1, DUSP7, EHD4, ENSA, EPB41L3, ERGIC1, EZR, F8A1, FADS1, FAM3C, FBLN2, FHOD3, FLT1, FOXF2, FOXM1, FOXQ1, GLI1, GNS, GORASP1, GPAM, GRAP2, HEMGN, HIRA, HOMER1, HOXD8, HS6ST1, HSPA5, ID1, IER2, IFITM3, IGFBP4, IL12RB2, INHBE, INTS5, IPO7, ITGA9, KCNS2, KCTD12, KRTAP20-2, LAMB3, LDLR, LDOC1, LHFPL2, LIF, LILRB3, LOXL2, LRIG1, LRRC8B, LRRN3, LSM4, MAF, MAML2, MDH2, MEPCE, MITD1, MMP16, MMP9, MRC2, MRPL16, MRPS6, MTA1, N4BP1, NAGPA, NANOS3, NCKIPSD, NDUFC1, NELFE, NKX2-3, NLRP14, NMI, NOL9, NPAS3, NRXN3, NUDT5, NXT2, OAS3, OR4A47, OR4K1, PDCD4, PDE8A, PIK3C3, PIKFYVE, PLA2G4F, PLCXD3, PNP, POLB, POP7, PPIB, PRKCH, PSMB1, PTGIS, PTPN6, PUF60, PYY, PZP, RAD51D, RAD54L, RAMP2, RAP2C, RGS4, RHPN2, RIN3, RNASE4, RPS16, RPS3A, RRS1, RTKN, S100A4, SDC4, SLC25A53, SLC2A4, SLC39A4, SLC5A3, SLIRP, SMN1, SMPD3, SNURF, SNX10, SOX18, SPAG5, SRGN, STX17, STYX, SYNCRIP, SYNPO, TAAR5, TACC3, TAF2, TBC1D3C, TCF4, TEF, TFAP2A, TGFB2, THSD7A, TIMM44, TM7SF3, TMEM163, TMEM165, TNFRSF10D, TRIB2, TSC2, TSC22D3, TSPAN33, TSPAN7, TTC29, TUBA4A, TYMS, UBL3, USO1, USP9X, VMA21, VRK2, WDR83OS, WWP1, YAE1, YBX1, YME1L1, ZFP36

Column: ADVS-8-2101458-s013.xlsx-S_Table_8_3_GSE21032-Unnamed_308
Caption: Supporting Table 8.3  Click here for additional data file
Genes (207): ABCC6, ABHD16A, ABHD6, ACOT8, ACSL1, ADARB1, AIM2, AKR1C2, ALAD, ANXA1, AQP2, AQP3, ATL3, ATP11C, ATP6V0E1, ATP9A, BCL11A, BCL2L2, BCR, BEX3, BZW2, C1QTNF1, C1orf35, CACNA1F, CACYBP, CCL21, CD99L2, CDK8, CDT1, CIMIP4, CITED1, CLEC4E, CNIH4, COLEC12, COLGALT1, COMT, CPEB1, CPNE5, CTNNA1, CWC25, CYB5A, CYP51A1, DAP, DDX17, DDX43, DHX33, DHX9, DKK3, DNAJC1, DOCK10, DSN1, DYNC2H1, EBP, EGLN1, EHHADH, EIF3L, ELOVL5, EMC10, ENSA, EPC2, ERBB4, ERGIC1, ESD, EZH2, FAM110C, FCGR3B, FLNA, FNIP2, FOXP2, G3BP1, GAMT, GAPDH, GATM, GIT2, GNL3, GOLIM4, GRINA, H1-2, H2AZ2, HAUS6, HLF, HNF1A, HNRNPR, HOXA9, HSPA8, HTR7, HUWE1, IFT46, IL1R2, IL1RN, INSR, INTS6, IP6K2, ITGA6, JUNB, KCTD3, KIF23, KIF2C, KRT8, LEPROTL1, LIF, LIPA, LPAR2, LRG1, LRP1, LRRC59, LUZP1, LY6E, LY86, MAGEA6, MAPK6, MED29, MGST2, MICAL1, MIIP, MOB3C, MORC2, MRC2, MRPS22, MT1G, MYCN, MYH1, MYO1F, NAALADL2, NARS2, NMRAL1, NR1D2, NRGN, NUP37, OR13C9, OR5AC2, OR8K3, OSER1, PALLD, PC, PDCD6, PDPK1, PGD, PGK1, PI16, PIP4K2C, PITX1, PKMYT1, PLOD2, PLSCR1, POLD3, PSMA6, PSMB2, PSMB7, PSMD12, PSMD13, PTGER2, PTPN6, PTPN9, RBM19, RBM27, REEP1, RGS16, RGS22, RPS4X, RRP12, S100A6, S1PR3, SCHIP1, SCN9A, SCNM1, SF1, SFRP4, SH2B1, SLC33A1, SLC6A8, SMARCA2, SMYD2, SPIRE1, SRCIN1, SRRM2, ST6GALNAC4, STX4, SVEP1, SYNGR3, SYT12, TBC1D4, TGFB3, TGFBR3, TGFBRAP1, TIMELESS, TMEM154, TPBG, TPPP3, TRIM48, TRIP13, TUBG1, UNKL, USP12, USP6NL, VASP, VGLL3, WDR90, WFS1, WRN, WSB1, XRCC5, YBX1, ZG16, ZNF277, ZNF333, ZNG1A

Column: ADVS-8-2101458-s013.xlsx-S_Table_8_3_GSE21032-Unnamed_309
Caption: Supporting Table 8.3  Click here for additional data file
Genes (203): ACADM, ADAM32, ADCY5, AKAP13, ALK, AMH, ARHGEF10, ARRB1, ASPH, ATG4A, BFAR, BHLHE40, C18orf54, CAD, CALM1, CAPN9, CASP4, CCL22, CCT2, CD2AP, CD300LB, CD300LF, CDH13, CDK2, CDKN3, CEBPE, CEP170, CES1, CHD2, CHD9, CHMP5, CLPP, COPS6, COX10, CXCL1, CXCL10, CXCL3, CXCL8, DHFR, DIP2C, DNAJC22, DNAJC9, DNM1, DOCK11, ENSA, EREG, EVI2B, FCF1, FCHSD2, FOXC1, FRK, FZD7, GALNT3, GEMIN6, GLUD1, GOT2, GPR39, GUCA1B, GYG1, HAO1, HDHD5, HEY1, HMGB2, HNF1B, HNRNPA2B1, HOXD8, HSPA1A, HSPA9, IFIT1, IFIT2, IGK, IL23A, ING4, KAT7, KHDRBS1, KIR2DS3, KLC1, KRT6A, LAMA5, LCLAT1, LIAT1, LIPG, LPCAT1, LYPLAL1, MATK, MB21D2, MICOS13, MIGA1, MMGT1, MRPL47, MS4A6A, MYBL2, NAA30, NDRG1, NDUFA7, NEFL, NEIL2, NEMF, NETO2, NOP56, NR4A1, NUDT21, OR11H1, OR4F17, PCDH1, PDLIM1, PDXK, PER3, PGPEP1, PIR, PLD4, PLPP1, PLS3, PLTP, PMM1, POLR1C, PRIM2, PRKACA, PRNP, PSMB3, PXN, PYGM, PYROXD2, QKI, RAB11FIP4, RAB19, RAB8B, RBM22, RCAN1, RCSD1, RHOD, RIN2, RNF38, RP2, RPL24, RPL31, RPS4Y1, RRAS2, RWDD4, SACK1D, SCARA3, SEC24B, SHKBP1, SLAMF8, SLC30A1, SLC44A4, SLC5A5, SLCO2A1, SMARCA5, SMC3, SMCO4, SMPD4, SNAP91, SNRPD3, SOD2, SOX15, SPP1, SQSTM1, SRGN, SRRM1, ST14, ST3GAL2, STAT1, STIP1, SYNE3, TAAR2, TAF15, TAFA4, TARDBP, TASOR2, TBL1X, TCF20, TCFL5, TCP10L, TEKT1, TENT5C, THPO, TIA1, TIMP3, TM6SF1, TMEM204, TMSB4X, TNC, TNFRSF18, TNFRSF21, TOB1, TOMM20, TPM2, TRIB1, TRO, TSHZ3, TTC27, UBXN7, USP18, VARS1, WDR77, WWTR1, ZFYVE26, ZNF217, ZNF23, ZNF239, ZNF559, ZWILCH

Column: ADVS-8-2101458-s013.xlsx-S_Table_8_3_GSE21032-Unnamed_310
Caption: Supporting Table 8.3  Click here for additional data file
Genes (205): ABHD14A, ACSS3, ADAM23, ADCY7, ADRA2C, APOB, APOBEC1, APPL1, ARHGAP22, ARHGEF10, ARHGEF4, ARL4C, ATAD5, ATP5F1C, B3GNT4, BACH1, BBLN, BBOF1, BCL2, BLTP1, BMP4, BRCA2, CAST, CCDC148, CCDC81, CCL25, CCNB2, CD164, CENPP, CEP57, CKMT2, CLPTM1, CNBP, CNPY2, COL4A5, COX20, CYGB, DAB2IP, DHX9, DLG5, DNAJC27, DOCK4, DUS3L, EFHC1, EIF2AK1, EIF4E, EIF4E3, ELOVL2, EMCN, EPM2AIP1, ERAP1, ERBB2, FAHD2A, FAM153A, FAM162A, FBXO6, FOXG1, FOXO1, FOXO3, GAB3, GAGE1, GATB, GEMIN7, GFUS, GLS, GNAI2, GPR55, GRB2, GSTO1, H2BC15, HAX1, HERC6, HIP1, HMGCS1, HNRNPAB, HSD17B11, HSPA1L, HTRA1, IBTK, IFIT1, IGF2BP2, IGFBP6, IL15RA, IL18, IRAG2, IRAK2, KCNN4, KRT10, LAMB1, LARGE1, LDLRAP1, LIMK1, LIPE, LLGL2, LRRC1, LXN, LYPLA1, MAX, MCM5, MEAK7, MFN1, MGAT3, MIDN, MPHOSPH9, MRPS16, MYO6, NCOA7, NFIL3, NFKBIA, NME2, NOL9, NUMB, OR4A15, OR4K15, OR56A4, ORC1, PANX1, PCDHGA4, PDCD2, PDCL, PFDN1, PGS1, PHB1, PKP1, PLXNA1, PPCDC, PPIF, PPIL3, PRC1, PRKAA2, PRPSAP1, PRTN3, PSMB4, PTGES3, PTK2, PTTG1, RAB35, RAB3D, RAB5IF, RAP1GAP, RASA4, RASGRP3, RBM5, RFC1, RFTN1, RHBDD3, RHOBTB1, RHOQ, RIF1, RNF144B, ROCK1, RPA3, RPS5, RXRB, SALL4, SDC4, SDHB, SEC14L4, SERP1, SKA3, SLC16A1, SLC25A16, SLC25A3, SLC39A8, SLC5A3, SLC6A1, SNRNP35, SPAG6, SPTBN1, SRSF7, ST8SIA4, STAU1, STMN3, SUMF1, SUSD2, SV2A, TAF5L, TBL2, TCF3, TEAD2, TENM1, THAP11, THAP12, TMEM260, TMEM53, TNF, TNFRSF18, TP53, TPM4, TRIAP1, TTC3, TULP2, TXN2, UBE2E3, ULBP2, USP53, VAPB, WDCP, WDR49, XRCC5, YWHAB, ZBTB3, ZFP36L2, ZNF274, ZNF710

Column: ADVS-8-2101458-s013.xlsx-S_Table_8_3_GSE21032-Unnamed_311
Caption: Supporting Table 8.3  Click here for additional data file
Genes (208): ABHD12, ACSS1, ACVR1, ADAP1, ADGRB2, AGO2, AGO4, ALPK3, AMIGO2, AMN1, ARL4C, ARRDC4, ARSD, ASPH, BAG1, BAMBI, BANK1, BMP2K, CA2, CA7, CCDC93, CCL18, CCNB2, CCNE2, CD109, CD1C, CDC42BPA, CDC42EP4, CDC45, CDK4, CEBPA, CHCHD10, CHD3, CLIC1, CNIH4, COX6A2, COX7A2L, CPOX, CPSF3, CPSF4, CREB3L1, CREG1, CUL4A, CXCL6, DAAM1, DCAF8, DCXR, DGLUCY, DHX58, DMAC1, DOCK10, DOCK11, DPY19L3, DYNLRB2, ECM1, EFEMP2, ENTPD1, EPB42, EPM2AIP1, EREG, F2R, F2RL1, F7, FADS1, FCER1G, FCGR2A, FEV, FGFR4, FOSB, FOXJ3, FTO, GADL1, GCH1, GEMIN6, GLIPR1L2, GLP1R, GMPS, GNE, GPR27, GPR65, GPX8, GRB7, GRIK2, GSE1, GSTK1, HARS1, HCN3, HLA-DRB1, HMGA1, HS3ST2, HUNK, ICAM3, ID3, IDI1, IDS, IER5, IGFBP5, IKBKG, IMP4, ITPRID2, JAG1, JKAMP, KIAA0930, KLHL24, KPNB1, LAMP2, LIPH, LOXL1, LRR1, LRRC36, LYRM2, MAP4, MASTL, MBNL2, MCCC2, MKRN1, MKS1, MTARC2, MXD1, MYLK, MYOF, NADK, NAGA, NDRG1, NDST3, NEDD4, NEU1, NEUROG3, NFYA, NMI, NR6A1, NUCLEOLIN, NUDC, NUP85, OR7A5, OR8J3, ORC5, OXNAD1, PDIA4, PDK1, PHF14, PHF8, PI4K2A, PICK1, PIK3R3, PLIN2, POLR1E, PRKAB2, PRKACB, PRKD2, PRKDC, PRPF3, PSMB5, RAB4A, RAC2, RANGAP1, RAPGEF1, RASAL2, RND3, RNF181, RPA2, RPL11, RPS6, RRM1, S1PR2, SAXO6, SCAMP1, SCMH1, SDC2, SDHAF1, SDHB, SEMA4A, SH3PXD2B, SLC12A4, SLC38A10, SLC6A2, SNX5, SPATA13, SRCAP, STAT4, STMN1, TACC2, TCF12, TCIRG1, TLR3, TNFAIP2, TNFRSF1A, TNFSF10, TOPORS, TPBG, TRIT1, TTC3, TTK, UQCC2, UROD, USP3, VGF, VTI1A, WBP4, WRN, XAF1, ZFP36L1, ZMYND8, ZNF133, ZNF202, ZNF347, ZNF561, ZNF804A

Column: ADVS-8-2101458-s013.xlsx-S_Table_8_3_GSE21032-Unnamed_312
Caption: Supporting Table 8.3  Click here for additional data file
Genes (202): ABCF1, ABHD3, ACOT7, ADAMDEC1, ADGB, ADGRG6, AKR1B10, ALDH18A1, ANAPC10, ARHGAP12, ATP6V1A, AURKB, AXL, BCAR3, BCL9, BLCAP, BLNK, BMP2, BOC, BRCA1, CASP1, CCL5, CCNA2, CD44, CD59, CDC40, CELF6, CENPA, CENPL, CERS6, CFAP65, CLNS1A, CLSTN2, COL1A2, CORIN, CORO1B, CPSF1, CRIPTO, CRTAM, CRYGB, CTNND1, CXCL11, DCLK1, DHCR7, DNAJA2, DNAJC4, EEA1, EGR4, EHD2, ELK3, ENDOG, ETS2, EXOSC2, EXOSC7, F12, FAM91A1, FBLN2, FZD4, G6PD, GATA3, GATAD1, GGTA1, GIPC1, GLUD1, GNB4, GPRC5C, GRB2, GRIN3B, H2AC18, HADH, HAUS8, HCK, HEXA, HEXB, HIF1AN, HSPA6, HSPA8, ID2, IDH3A, IGFBP3, IL10RA, IL17RD, IRF2BPL, KBTBD8, KCNJ15, KIAA0319L, KIF2A, KIF9, KLHL41, KRT81, LAMB1, LAMB2, LIMS1, LMF1, LPCAT1, LUM, MAFB, MCCC1, MCM6, MELK, METTL2A, MLIP, MMP1, MMP3, MORN5, MPST, MRE11, MRPL23, MTDH, MUC1, MYRIP, NDUFAF3, NIPAL2, NPC1, NRIP1, NUFIP2, NUP214, NUP85, OGFR, OPN3, OPN4, OR4D9, OR51G2, OR7C2, PALLD, PAPSS1, PARP4, PDLIM5, PDZRN3, PGRMC2, PIDD1, PLA2G7, PLXDC1, PNMT, PPAN, PRKAA1, PRKACA, PRKACG, PRPSAP1, PSMB6, PSMD4, PTPN1, PTPRE, PWWP3B, RAB11A, RAB27B, RAB5IF, RAB6A, RAD18, RANBP9, RBBP8, RBM15B, RDH10, RFC4, RNASE4, ROCK2, RPS25, RPS7, RXYLT1, SF3B2, SIK3, SLC16A1, SLC16A14, SLC16A5, SLC39A10, SLC39A6, SLC44A1, SLC6A3, SLC8B1, SLIT3, SLURP1, SMG1, SMURF1, SSPN, STC2, STYX, TDRD7, TFRC, THBD, THEM4, TIPARP, TMEM256, TMEM67, TNFSF11, TNFSF9, TRIP12, TSFM, TTC39A, TTK, TYMS, UBE2L3, UBE2T, UGGT2, WDR55, WSB2, XBP1, YIPF6, ZC3H7A, ZNF146, ZNF253, ZNF573, ZNF577

Column: ADVS-8-2101458-s013.xlsx-S_Table_8_3_GSE21032-Unnamed_313
Caption: Supporting Table 8.3  Click here for additional data file
Genes (201): ACSL3, ADAMDEC1, ADAMTS9, AGR2, AHCY, AK4, ALK, ANKMY2, ANKRD30A, ANKRD54, AP1G2, AP5M1, ARHGEF11, ARMCX4, ARPP19, ASB4, AXIN1, BARD1, BMAL1, BMP2K, BORA, BPHL, BSPRY, C2CD2, CA4, CALD1, CDHR4, CELF2, CEP70, CFI, CHEK1, CHTOP, CPED1, CREB3L2, CSGALNACT2, CXCL5, CYTH1, DIMT1, DIRAS3, DKK1, DLX2, DPP4, DUOX1, EDC3, EEIG2, EFHD2, EIF4G3, ENO1, ENTPD1, FKBP4, FLT3, FTH1, FYN, GABPB1, GCH1, GIMAP1, GK, GLI2, GLIPR1, GOLGA2, H2BC5, HADH, HEY1, HHIPL2, HPSE, HSF2, IFT122, IKBKB, INTS13, ITGA4, ITGB3, ITGB4, ITGB5, ITPR1, JADE3, KCNK15, KCNMB4, KHK, KIF2C, KLF4, KPNA3, LGI2, LIN52, LRP5, LRRIQ3, LSM5, MANF, MARK2, MAST1, MATR3, MOK, MRPL20, MRPL49, MRPS12, MRPS18C, MT2A, MTFP1, NACA, NBPF1, NCOA6, NDN, NDUFA7, NFYA, NIPBL, NMRK2, NNMT, NR2F2, NRL, OGT, OR10R2, OR51E2, OSTM1, P2RY14, P4HA2, PAGR1, PALLD, PARP14, PAX8, PCGF2, PFDN6, PHLDA1, PIH1D2, PIP, PIP4K2C, PIPOX, PITPNB, PLD4, PLD6, PLET1, PPM1E, PRC1, PRKACB, PRKAG2, PRKAR1A, PRPF40A, PRPSAP2, PSMA5, PSMB7, PSMD8, PSMD9, PTGDS, PURA, R3HDM1, RAD51AP1, RER1, RGS5, RIPPLY3, RPL18A, RPS8, SACM1L, SCARB1, SCYL2, SERPINB5, SERPINE1, SLC25A46, SLC28A2, SLC46A3, SLC6A6, SMPDL3A, SNRPA, SOX3, SPG21, SRSF2, STK10, STX10, SVIL, SWSAP1, TBP, TC2N, TGM2, THAP3, TJP2, TLE3, TLE4, TMEM14B, TMEM37, TMEM40, TMEM62, TNFRSF9, TNFSF12, TNP2, TOB2, TOM1, TOR1AIP1, TPM2, TRA2B, TRIM38, TRIP13, TROAP, TTPAL, TUBA1A, TUBG1, UNC93B1, USE1, VPS35, VPS37C, WDFY1, WDHD1, ZBTB6, ZFAND5, ZNF607

Column: ADVS-8-2101458-s013.xlsx-S_Table_8_3_GSE21032-Unnamed_314
Caption: Supporting Table 8.3  Click here for additional data file
Genes (201): ABCB6, ACIN1, ADAMTS1, ANGPTL3, APOOL, AQP3, ARL6IP6, ATAD1, ATP11A, ATP11B, AZIN1, BCL2L1, BOLA2, BTG1, BTG3, C2CD2, C5, CA8, CADM1, CAV2, CCDC50, CCDC87, CCL11, CDCP1, CENPA, CEP78, CHD1, CHD4, CHRM4, COL5A2, COPA, CUL1, CX3CR1, CXXC5, CYP4F3, DCTN4, DDX42, DNAAF4, DNAJC4, DNMT1, DYNLL1, EBPL, ECEL1, EHD2, EIF4E, EML4, EMP2, ENPP2, ENPP4, EPB41L4B, ESR1, FAM53C, FANCA, FLNA, FNBP4, FOXC2, G6PD, GALC, GCA, GID4, GPAM, GPATCH11, GPR157, GPR15LG, GPSM2, GSTP1, HADH, HIC2, HK1, IGFBP7, IL33, KDM6A, KLHDC1, KRT33A, LDHB, LDLRAD4, LGI3, LIMA1, LPCAT1, LYRM2, LYSET, MAGED1, MAP2K3, MAPK6, MT1F, MTPAP, MYD88, MZT2B, N4BP1, NAB2, NDFIP2, NEFH, NR2F2, NR4A2, NRIP1, NSUN4, NUP214, OGA, OPTN, OR4P4, OR7C1, PCBD2, PCDHA9, PDE10A, PDE3B, PI4KB, PLAAT2, PLCL1, PLEKHA5, PLPBP, PLXDC1, PNLIPRP1, PNRC2, POLDIP2, POLE, POT1, PPARG, PPP4R3B, PRKACG, PRKAR1B, PRKCA, PRKX, PRSS23, PSMB5, PSMB6, PSMB8, PTPRJ, QKI, RAB5B, RBAK, RBM38, RCN1, RIDA, RIGI, RIPPLY3, RNASE4, RNFT1, RPA2, RPL27A, RPL9, RPS9, SELENBP1, SELPLG, SEMA3B, SEMA5A, SERINC5, SF3B4, SGIP1, SGSM3, SKIC8, SKP2, SLC16A3, SLC1A1, SLC1A4, SLC6A7, SLC9A6, SNRNP200, SNX18, SOCS6, SPARCL1, SPATA20, SPINT2, SPP1, SSH1, SSRP1, ST13, STC1, STK3, STRN, SUSD6, SYMPK, SYNCRIP, SYVN1, TGFB1, TMEM208, TMEM64, TNFSF13, TOP3A, TOX, TP63, TRIM16, TRIM2, TXN, UBR5, VASP, WDCP, WDR86, WEE1, WLS, XCL1, YJU2B, YWHAQ, ZBED8, ZC3H13, ZER1, ZFAND2A, ZFP36L2, ZNF496, ZNF646, ZNF652, ZW10

Column: ADVS-8-2101458-s013.xlsx-S_Table_8_3_GSE21032-Unnamed_315
Caption: Supporting Table 8.3  Click here for additional data file
Genes (200): AAAS, ABHD11, ABLIM3, ACOD1, ADAMTS1, ADRA2C, AIFM2, ANAPC15, ANKRD46, ANXA2, ARHGAP12, ARHGEF11, ARHGEF26, ASNS, ATOH8, ATP1B1, ATP6V0B, BDNF, BIRC5, BUB3, CA5B, CAMK1, CCN5, CCNE1, CD34, CD47, CDC25C, CDK2, CDKN3, CENPW, CERS6, CFAP52, CHI3L2, CKS2, CLIC3, COBL, COPA, CREB3L2, CSNK1G2, CSRP1, CTBP2, CX3CL1, CYBB, DAB2, DAZL, DBNL, DDB2, DDX3X, DDX5, DGKD, DIP2C, DOCK1, DRAXIN, DUSP1, E2F1, EFNA1, EIF2S1, ERH, ERI1, ESF1, ESRRA, F2R, FAT1, FBXL5, FCRLA, FERRY3, FLT4, FMOD, FXR1, GCHFR, GLI3, GOLGA1, GPR68, GRHPR, GRK2, GSDMB, GSDME, GTF2A2, GTF3C6, GULP1, HDAC2, HFE, HLA-DQB2, HNF1B, HOXA10, HOXC4, HRH3, HSDL2, HTATIP2, IFI16, IGFBP6, IKBKE, INO80, IRF6, JPT1, JUND, KCTD2, KDM5B, KIF16B, KIF23, KLHL22, KLK7, KRTAP21-1, KXD1, LAPTM5, LEFTY2, LMO4, LNPEP, LPP, LSM4, LUC7L3, MANEAL, MCM5, MED10, MGAT4B, MICB, MRS2, MSANTD2, MYEOV, NACC2, NDEL1, NDUFAF4, NDUFB7, NIPA2, NIPAL2, NMI, NSD3, OGA, OR4C15, OR51E1, OR5AU1, PCDH18, PCDH7, PCNX3, PDGFA, PGK1, PHF23, PICALM, PPP1R15B, PPWD1, PRKAR2A, PRKCA, PSMB9, R3HDM1, RABGAP1, RAD51AP1, RAI14, RAP2C, RBM17, RECQL4, RMND5A, RNASE2, RPS10, RUNX1, SCFD1, SCHIP1, SERINC5, SERTAD4, SGO2, SHMT1, SLC39A6, SLC6A9, SMCHD1, SNAPC1, SNX4, SPICE1, SPIRE1, SPTBN1, STUM, STXBP3, SYNPO2, TBXA2R, TGFA, TGFBR2, TIMP3, TM4SF20, TM4SF4, TMEM67, TNFAIP1, TNFRSF11B, TNFSF13B, TPD52, TPGS2, TPRG1L, TRA2B, TSPO, TTC27, UBA6, UBE2B, UGCG, ULK3, VAC14, VDR, VPS13B, VPS41, VSIR, WWC1, ZNF335, ZNF514, ZNF618

Column: ADVS-8-2101458-s013.xlsx-S_Table_8_3_GSE21032-Unnamed_316
Caption: Supporting Table 8.3  Click here for additional data file
Genes (200): ACADM, ADD3, ALAS2, ALDH1A3, ANP32A, ANXA8, APEX2, AQP3, AQP9, ARL6IP5, ATP6V1B2, ATP6V1G1, AURKB, BAG1, BCL7C, BSG, BUB1B, C11orf21, C12orf75, C2orf42, CA14, CADM1, CANX, CAPN5, CAPRIN1, CAV1, CCDC69, CD2AP, CD55, CDC5L, CDC6, CDCP1, CEBPG, CEP43, CETN2, CHERP, CIB1, CLDN4, CLEC2D, CNOT2, COG4, COX7A1, CREM, CROT, CSGALNACT1, CTLA4, CTNNAL1, CXCL12, DBNDD2, DDX1, DDX21, DENND1A, DEPDC1, DOCK4, DUOX1, E2F4, EHBP1L1, EMP2, ETF1, FAR2, FBL, FBXO3, FECH, FERMT2, FH, FIGN, FMO3, FSCN1, GASK1B, GIPR, GK, GLRX, GNB1, GRIA3, HDAC2, HHAT, HINT1, HNRNPU, HPN, HPRT1, HPS5, HPSE, HSD17B11, HUNK, IDH1, IL2, ILF3, IPO11, IQGAP2, ITCH, JADE1, KIR2DL2, LAMB1, LEMD1, LITAF, LMNB1, LRP5, LSM4, LSM5, LSR, MAP3K7CL, MASP1, MATN4, MCL1, MCM5, MEAK7, MEGF9, MFSD2A, MMP1, MOV10, MRPL2, MRPS7, MTCL1, MYO9B, NAP1L3, NBPF10, NDUFA10, NFAT5, NUCB2, NUP188, OR4A5, OR52I2, OVOL2, PAQR4, PARPBP, PGS1, PNPLA6, PPARD, PPARGC1A, PPM1K, PPP2R1B, PRICKLE2, PRKAR2B, PRPF4, PSMB10, PSMB9, PTOV1, RAD1, RAD18, RAD51C, RBBP6, RBM43, RBMS2, RBMX, RDH5, RFK, RNF141, RNF32, RNPC3, RPA2, RPS11, SBNO2, SDF4, SENP7, SH2D4A, SHISA2, SLC17A3, SLC20A2, SLC25A36, SLC29A1, SLC43A3, SLC6A11, SLC6A12, SLC6A13, SNX1, SPP1, SRP19, SRPK2, SRSF3, STEAP3, STIM2, SUSD4, SYDE2, TCEAL9, TEX30, TGS1, TIAM1, TIGD7, TLN1, TMEM106C, TMEM132A, TNFSF14, TRIB1, TYMS, UACA, UBASH3B, UTRN, VASH2, VDAC3, VPS26A, VPS9D1, WAPL, WDHD1, WWP1, ZNF165, ZNF281, ZNF382, ZNF483, ZNF91, ZZZ3
